Paper: PMC4657161
Gene lists read by software from the paper's tables and supplementary files (Rummagene). Names were converted to human gene symbols, whatever the organism studied; row order is not kept.

Column: supp_jcb.201501072_JCB_201501072_TableS1.xlsx-Sheet1-Unnamed_0
Caption: Supplemental Materials
Genes (13): C14orf119, CPNE3, CTCF, ERF, ESYT1, GALNTL5, INSM2, JAM3, JDP2, MARCKS, NRBF2, RALBP1, TIPRL

Column: supp_jcb.201501072_JCB_201501072_TableS1.xlsx-Sheet2-Table_S1
Caption: Supplemental Materials
Genes (117): ACAD8, ADM2, ALG13, ANGPT4, ANXA4, ANXA6, AP1S1, ARHGEF25, AS3MT, ATP5MG, ATP6AP1, BDNF, BMAL1, BNIPL, BRF1, BRINP3, C14orf119, CDKL4, CFAP100, CHRNA4, CLEC7A, CPNE3, CTCF, DACT2, DMRT2, DNM2, DOK4, EIF4B, ELP5, EMC2, ERF, ERO1A, ESYT1, FAM110B, FCHO2, FKBP15, GALNTL5, GLI3, GPRIN2, H2BC14, HCAR1, HINT3, HSD17B13, ID2, IFFO1, IL17F, INSM2, JAM3, KIAA1191, KLRC3, LANCL2, LARS2, LAYN, LMO7, LYL1, MARCKS, ME3, MOS, MRAS, MRPL15, NCR1, NPM3, NR1H2, NRBF2, NXPH4, OXCT2, P4HTM, PCDHGA4, PDLIM3, PGK1, PIP5K1A, PLEK, PLOD3, POT1, PRB1, PRPF18, PSMA4, QTRT1, RAB40A, RAD51D, RALBP1, RASSF1, RBIS, RPS15A, S100A4, SEC14L4, SEMA3G, SEPTIN6, SIVA1, SKIC2, SLC26A1, SNU13, SOX4, SSC4D, STX16, SYK, TCN2, TEKT2, TMEM106A, TMEM169, TMEM255B, TRIM59, USP37, UTP3, VWA5A, WNT6, XPA, ZFAND2B, ZFP64, ZKSCAN7, ZNF117, ZNF177, ZNF20, ZNF569, ZNF625, ZNF747, ZNF84
